Paper: PMC8563359
Gene lists read by software from the paper's tables and supplementary files (Rummagene). Names were converted to human gene symbols, whatever the organism studied; row order is not kept.

Column: 40171_2021_Article_289.nxml--Code; 40171_2021_Article_289.nxml--Others_to_the_worst_challenge
Caption: observed for the obtained data from the eight experts, which is depicted in Table **9**  Average weights of the critical SS challenges from the eight expertsPC1PC2PC3PC4PC5PC6PC7PC8PC9
Genes (3): PCSK5, PCSK7, PCSK9
